Paper: PMC10050872
Gene lists read by software from the paper's tables and supplementary files (Rummagene). Names were converted to human gene symbols, whatever the organism studied; row order is not kept.

Column: Data_Sheet_1.xls-3_GM_Genes___FCD_IIa_vs_Ctrl-Gene
Caption: Additional data on enriched pathways and details on gene expression are reported in the **Supplementary material**  Transcriptome data (enriched pathways and gene expression) of focal cortical dysplasia (FCD) ILAE type IIa (FCD IIa) and FCD ILAE type IIb (FCD IIb) samples. Data of the gray and white matters are presented separately. Datasheets 1 and 2 show the enriched pathways, p-values and corresponding differentially expressed genes of the gray matter of FCD IIa and IIb groups, respectively, vs. controls (autopsy). Datasheets 3–8 present gene symbols (or Ensembl code when gene symbol was not available), Fold Change (log2fold change) values relative to the groups indicated in each datasheet designation, p-values and adjusted p-values. Ctrl, control; GM, gray matter (cortical layer); WM, white matter  Click here for additional data file
Genes (308): STC1, SLC4A3, S100A8, PCDH15, HAGHL, ELOVL7, CST3, HBB, NUDC, CTXND1, SLC23A2, STAB1, PYGM, H2BC18, ITPKC, JAG1, PDK4, BCL6, TRIM52, LGI4, TXNIP, YLPM1, TAP1, SLC60A1, KLRD1, DIO2, RAB40B, RHBDF2, LAIR1, ARFGEF3, OLIG1, DSE, C1QB, RCC1, HSPB1, KCNIP1, CD93, PDGFRA, MLLT10, SEC14L2, TRIB1, NPTXR, HAMP, CXCL12, CDH13, SLC25A48, HMGCS1, NCAN, YBX3, EFR3B, PLIN2, SLC15A2, PYGL, TLR2, FGFR3, BRK1, EXPH5, COX7A2, PDLIM1, DIAPH1, HCLS1, C18orf54, OLFM2, ADGRB2, SERPINE2, GJA4, SLC25A44, KCNJ16, SERPINH1, SLC2A1, ANTXR1, MMD2, STEAP3, MAP1LC3A, PLPPR1, GALNT16, IDH2, TGM2, KIF26B, NAXE, SERPING1, AHCYL1, CRHBP, PCBD1, RIN2, SESN1, FRMPD2, GGTA1, NDUFB6, SLC16A2, PDE2A, KCNJ10, MS4A6A, SLC11A1, CTSZ, ADAMTS8, RPGR, PPP4R4, F13A1, DDN, FCGR3A, REXO4, C2CD2, PLOD1, TTL, RASL10A, CD14, SGCD, SLC7A10, GPM6B, C1orf162, CREBRF, ATOH8, PTPN2, GPR37L1, PSD2, SNX22, ILDR2, RNF144B, LANCL2, TTYH1, SLCO4A1, FKBP4, KCTD9, SLC26A2, NRIP3, VWF, GAD1, SELL, LPIN3, HAPLN1, CUX2, MPZL2, HP1BP3, DTX3L, RASAL1, RAB11FIP4, ZNF83, IFT27, S100A9, BCHE, GRIK4, CIT, PKD1L1, RAPGEF4, CX3CL1, ANGPT2, MMD, PRPF3, SNRNP48, PASK, KPNA2, RAC2, SQLE, USP28, PCID2, SCD5, SLC25A18, ZNF98, CPNE6, AHCTF1, NT5E, PECAM1, CLDN10, SEMA4A, ROS1, RBM12B, SYTL5, MCHR2, CEP152, COX6A1, APOL2, P2RY1, SLC4A4, IRS2, EPHB1, IL4R, ZNF469, EDNRB, CHORDC1, XKR4, LCP1, WIF1, HMGB2, TTYH3, RNF141, SLC1A2, GPCPD1, CHP1, PLPPR2, ATP5MC3, ATP5F1C, IL18R1, HSPA1B, LINGO1, SPEN, SRGN, FES, GRM2, GABBR1, DHRS9, APOL1, ARC, MECOM, ITPR3, CD163, ACSL5, ACKR1, HEYL, TRIL, VSIG4, ITIH5, APC, CHCHD2, CSF3R, LDLRAD4, LRRC17, GAD2, GBP1, STUM, B4GALT2, GJB1, GAREM2, NREP, CA14, COLGALT1, WNT7B, NLGN3, RSKR, MAP3K8, JMJD6, MTMR10, SLC44A3, TNFRSF1B, SGSM1, HSPA1A, STX1A, ENHO, PLPP5, TMBIM1, CDK16, JAK3, GRM3, EPM2A, PLA1A, ZMYND8, SLC7A11, HMGCR, SHISAL1, COXFA4, OFD1, BAG3, C18orf32, FJX1, ELOVL2, ETV5, UPF1, CSPG5, RNF19A, ACSBG1, NKAIN3, ZSCAN31, MVP, FBLN2, ADAMTS9, MYORG, PPP1R3C, ARMH4, HSD17B6, IFITM1, GPR4, FCGR2A, SEMA3F, RAB3B, CXCL14, CMTM4, DNAJB1, BZW1, CLASP2, CKMT2, ZFC3H1, ARPP19, FLRT1, GNPTAB, NSD3, SNX31, ARK2C, ACSL6, NSMF, HBA2, LRRC32, LBH, PTPRS, FLT1, TMEM151A, CPAP, ACAT2, BCL2L13, TENT4B, NWD1, C1QC, LUZP2, DEPP1, NUB1, DPF2, BBX, HMOX1, SIGLEC10

Column: Data_Sheet_1.xls-4_GM_Genes___FCD_IIb_vs_Ctrl-Gene
Genes (369): STRN, RCBTB2, NKD1, SRGN, ARPP19, PPP1R3C, HAMP, NUDC, TSC22D3, MYO10, CYP27A1, RNASE1, PTK2B, NSD3, PDLIM3, TTYH1, TMEM63B, BMP2K, SLC38A5, WDR19, MYO3A, CSPG5, PENK, SOX6, SFRP1, KIF5A, TSHZ2, WIPF3, FZD4, NCKIPSD, EDNRB, MT1M, BDNF, CREBRF, MSMO1, RAB40B, DNAH5, GPR4, ST18, FES, GRIK4, FAT1, ACSBG1, CHORDC1, ACSL6, RASL12, TP53INP2, C16orf89, HRK, SEMA3C, RASSF3, APOE, S100A9, SLC16A2, ANGPTL2, GPCPD1, NELFE, ASIC1, AHCYL1, LDLRAD4, AMZ2, ARHGAP36, SLC25A18, ROS1, HTR1A, STOX1, BAG3, HSPH1, TUBE1, AHCTF1, SEMA3F, STAMBPL1, SPATA2, TMEM151A, HERPUD1, DZIP1, LAMA1, DIAPH1, MMP14, NCAN, GLCCI1, COL1A1, SLC11A1, TECTA, GALNT6, LPAR1, RASL10A, TLCD4, CKMT2, OPRM1, SNX31, SNX22, MTMR10, HKDC1, UNC119, PTPRS, ZNF365, DAZAP2, THBS2, BCL6, GPR37L1, AGPAT5, CELSR1, LANCL2, PIK3CA, HMGCR, PWWP3B, TRIM52, EDN3, PYGM, RBM3, CEP19, PDE2A, FAM13A, IQCJ, ITIH5, S100A8, DIPK1C, SLC4A3, SNCAIP, NLGN3, BHLHE41, RASAL1, SGSM1, SLC2A1, OGT, GDF10, TAC1, FABP7, IRS2, MMD2, ZNF519, C1orf162, PLA1A, LTBP1, FGFR1OP2, CCDC30, BZW1, CST3, GDF11, ENOSF1, KCTD9, FMN1, IRAK3, MPZL2, OLFM2, A2M, RNF144B, SEC14L1, HMGCS1, LANCL3, SDC3, HSPA1B, SNX1, INSR, PLIN2, GJB1, LTBP4, SPEN, MRC2, WIF1, CLDN5, STRIP2, CXCL12, COL22A1, GM2A, ANXA3, VWF, P2RY13, PHF21A, FABP3, GPNMB, AFF3, ASTN2, NT5E, DNAJB5, ZNF189, COLGALT2, ZFC3H1, SLCO4A1, PBLD, PLXND1, BMP7, IL18R1, VSIG4, PFKFB2, CAV1, GABRG2, KIAA0586, SC5D, ZBTB11, SRPX2, PLPPR1, PLCD3, MOG, NOS1, TENT4B, CLN8, PADI2, ANTXR1, SLC7A11, IQUB, SLC12A2, TUBB2A, ELOVL7, LSM11, MLPH, MT1E, MRTFA, CIT, SNRNP48, OLIG1, CYB5R2, JAM2, SRARP, KAZN, CA14, TUBA1A, SYN3, PMEPA1, CIRBP, RNF111, BMAL1, NRIP3, DNAJC9, SELL, COL4A5, DENND3, SYNC, ADAMTS9, FKBP4, LUZP2, RGS1, ZNRF3, DNAJB1, KCNJ10, ACAT2, PAQR8, CCDC181, MYO15B, C10orf90, KLRD1, MYORG, SGCD, ANGPT2, MMD, ALS2, APOC1, BCL2L13, CCDC80, IL33, ZSCAN31, ABI3BP, PLEKHG3, SLC38A3, FBXO40, PECAM1, SLC45A3, SDCBP2, RASSF9, LMO2, RPGR, ZMYND8, TTYH3, SESN1, FBXO32, STC1, FLT1, GOLPH3L, ENPP2, ABCC5, ANXA1, BRD8, EPHB1, MDGA1, ATOH8, NPNT, MT2A, GPM6B, GLTP, LGI4, FLRT1, TNC, USP28, KCNS2, CD163, NIPAL2, PDK4, FRZB, CRHBP, GLS2, ADAM12, INSIG1, VMA21, ACSL5, SLC25A44, MTSS2, RETSAT, ZBTB16, COL3A1, BCL7A, CARNS1, CTNNA3, MAP3K8, CCND1, LUM, CTXND1, SHPRH, PAPSS2, ZNF609, CFAP91, COL16A1, HILPDA, RARB, TGM2, SCD, GFOD1, MPEG1, CTNND2, SEC14L2, JMY, PDGFRA, FJX1, METRN, EFR3B, VIM, SEMA5A, SQLE, ECM2, GPC6, KLF10, ARFGEF3, LINGO1, GNAL, GASK1B, NID2, SVIL, HSPA1A, TAF4B, MEF2A, DPYSL5, RSKR, CXXC5, EPM2A, DAAM2, SREBF1, SNTG1, KIF26B, DDR2, IL4R, ZNF469, PI15, SATB2, AIF1L, RASD1, RNF141, ZNF521, PLEKHM3, HNMT, CPNE6, UNC5B, FGFR3, SYCP2, ATP13A3, MCF2L2, CDYL2, SCG2, SMG1, SLC23A2

Column: Data_Sheet_1.xls-5_GM_Genes___FCD_IIa_vs_IIb-Gene
Genes (13): TBX2, LMO2, MLPH, VIM, RAB13, LUM, MMP14, RASL12, PFKFB2, GPNMB, DNAH9, CAV1, RASSF9

Column: Data_Sheet_1.xls-7_WM_Genes___FCD_IIb_vs_Ctrl-Gene
Genes (18): ACSBG1, FBXO32, SCG2, SLC11A1, VIM, CCND2, TNC, MICOS10, GPD1, INSIG1, CHI3L1, PMP2, OLFM2, HILPDA, PPP1R3C, HAMP, PFKFB2, GPNMB
